Paper: PMC4357237
Gene lists read by software from the paper's tables and supplementary files (Rummagene). Names were converted to human gene symbols, whatever the organism studied; row order is not kept.

Column: bj4660431.pdf-5-Gene_name
Genes (36): ABR, ARAP1, ARHGAP1, ARHGAP10, ARHGAP18, ARHGAP21, ARHGAP25, ARHGAP27, ARHGAP30, ARHGAP4, ARHGAP6, ARHGAP9, ARHGDIA, ARHGDIB, ARHGEF1, ARHGEF12, ARHGEF18, ARHGEF2, ARHGEF3, ARHGEF6, BCR, DOCK2, DOCK5, DOCK8, FGD3, GMIP, ITSN2, KALRN, OPHN1, PREX1, SOS1, STARD8, TAGAP, TRIO, VAV1, VAV3
